Paper: PMC9189295
Source: Rummagene, which extracts columns of genes from supplementary tables. Genes are given as human symbols even where the study used another organism, and not in the table's order.

Column: fnins-16-884197.nxml--Gene
Caption: using a Nanodrop spectrometer. RT-PCR was performed using SYBR-Green reagent (Qiagen) and RNA-specific primers (**Table 1**)  Primer sequences for genes of interest in Experiments 1 and 2GAPDHIL-6IκBαFGF2BDNFPDGFβNGFVEGFa
Genes (5): FGF2, GAPDH, BDNF, NGF, IL6
